Paper: PMC10590981 (part 3 of 4)
Source: Rummagene, which extracts columns of genes from supplementary tables. Genes are given as human symbols even where the study used another organism, and not in the table's order.

Column: mmc5.xlsx-C2_deleted-11p15_5
Caption: Multimedia component 5
Genes (10): CDHR5 DEAF1 DRD4 EPS8L2 IRF7 LMNTD2 PHRF1 RASSF7 SCT TMEM80

Column: mmc5.xlsx-C2_deleted-3p21_1
Caption: Multimedia component 5
Genes (123): ABHD14A ABHD14A-ACY1 ABHD14B ACTR8 ACY1 ALAS1 AMIGO3 AMT APEH ARIH2 BAP1 BSN C3orf18 C3orf62 CACNA1D CACNA2D2 CAMKV CCDC71 CDHR4 CELSR3 CHDH CISH CYB561D2 DAG1 DALRD3 DCAF1 DCP1A DNAH1 DOCK3 DUSP7 GLT8D1 GLYCTK GMPPB GNAI2 GNAT1 GNL3 GPR62 GPX1 GRM2 HEMK1 HYAL1 HYAL2 HYAL3 IFRD2 IHO1 IL17RB IMPDH2 INKA1 IP6K1 IP6K2 IQCF1 IQCF2 IQCF3 IQCF5 IQCF6 ITIH1 ITIH3 ITIH4 KLHDC8B LAMB2 LSMEM2 MANF MAPKAPK3 MON1A MST1 MST1R MUSTN1 NCKIPSD NDUFAF3 NEK4 NICN1 NISCH NPRL2 NT5DC2 P4HTM PARP3 PBRM1 PCBP4 PHF7 POC1A PPM1M PRKAR2A PRKCD QRICH1 RAD54L2 RASSF1 RBM15B RBM5 RBM6 RFT1 RHOA RNF123 RPL29 RRP9 SELENOK SEMA3B SEMA3F SEMA3G SFMBT1 SLC25A20 SLC26A6 SLC38A3 SPCS1 STAB1 STIMATE STIMATE-MUSTN1 TCTA TEX264 TKT TLR9 TMEM115 TMEM89 TNNC1 TRAIP TUSC2 TWF2 UBA7 UQCC5 USP19 USP4 WDR6 WDR82 ZMYND10

Column: mmc5.xlsx-C2_deleted-11q25
Caption: Multimedia component 5
Genes (249): AASDHPPT ABCG4 ACAD8 ACAT1 ACRV1 ADAMTS15 ADAMTS8 ALG9 ALKBH8 ANKK1 APLP2 APOA1 APOA4 APOA5 APOC3 ARCN1 ARHGAP20 ARHGAP32 ARHGEF12 ATM ATP5MG B3GAT1 BACE1 BARX2 BCL9L BCO2 BLID BSX BTG4 BUD13 C11orf52 C11orf65 C11orf71 C11orf87 C1QTNF5 C2CD2L CADM1 CARD16 CARD18 CASP1 CASP12 CASP4 CASP5 CBL CCDC15 CD3D CD3E CD3G CDON CENATAC CEP164 CFAP68 CHEK1 CLDN25 CLMP CRTAM CRYAB CUL5 CWF19L2 CXCR5 DCPS DDI1 DDX10 DDX25 DDX6 DIXDC1 DLAT DPAGT1 DRC12 DRD2 DSCAML1 EI24 ELMOD1 ESAM ETS1 EXPH5 FDX1 FDXACB1 FEZ1 FLI1 FOXR1 FOXRED1 FXYD2 FXYD6 FXYD6-FXYD2 FYRD1 GLB1L2 GLB1L3 GRAMD1B GRIA4 GRIK4 GUCY1A2 H2AX HEPACAM HEPN1 HINFP HMBS HOATZ HSPA8 HSPB2 HTR3A HTR3B HYLS1 HYOU1 IFT46 IGSF9B IL10RA IL18 JAM3 JAML JHY KBTBD3 KCNJ1 KCNJ5 KIRREL3 KMT2A LAYN MCAM MFRP MPZL2 MPZL3 MSANTD2 MSANTD4 NCAM1 NCAPD3 NECTIN1 NFRKB NHERF4 NKAPD1 NLRX1 NNMT NPAT NRGN NTM NXPE1 NXPE2 NXPE4 OAF OPCML OR10G4 OR10G7 OR10G8 OR10G9 OR10S1 OR4D5 OR6M1 OR6T1 OR6X1 OR8A1 OR8B12 OR8B2 OR8B3 OR8B4 OR8B8 OR8D1 OR8D2 OR8D4 OR8G1 OR8G5 PAFAH1B2 PANX3 PATE1 PATE2 PATE3 PATE4 PCSK7 PDGFD PHLDB1 PIH1D2 PKNOX2 PLET1 POGLUT3 POU2AF1 POU2AF2 POU2AF3 POU2F3 PPP2R1B PRDM10 PTS PUS3 RAB39A RBM7 RDX REXO2 RNF214 RNF26 ROBO3 ROBO4 RPS25 RPUSD4 SC5D SCN2B SCN3B SCN4B SDHD SIAE SIDT2 SIK2 SIK3 SIRAL1 SLC35F2 SLC37A2 SLC37A4 SLN SNX19 SORL1 SPA17 SPATA19 SRPRA ST14 ST3GAL4 STT3A TAGLN TBCEL TECTA TEX12 THY1 THYN1 TIMM8B TIRAP TLCD5 TMEM218 TMEM225 TMEM25 TMEM45B TMPRSS13 TMPRSS4 TMPRSS5 TP53AIP1 TRAPPC4 TREH TRIM29 TTC12 TTC36 UBASH3B UBE4A UPK2 USP2 USP28 VPS11 VPS26B VSIG2 VWA5A ZBTB16 ZBTB44 ZC3H12C ZNF202 ZPR1 ZW10

Column: mmc5.xlsx-C2_deleted-4q35_2
Caption: Multimedia component 5
Genes (39): ACSL1 ANKRD37 CASP3 CCDC110 CDKN2AIP CENPU CFAP96 CFAP97 CLDN22 CLDN24 CYP4V2 DCTD DUX4 ENPP6 F11 FAM149A FAT1 FRG1 FRG2 HELT ING2 IRF2 KLKB1 LRP2BP MTNR1A PDLIM3 PRIMPOL RWDD4 SLC25A4 SNX25 SORBS2 STOX2 TLR3 TRAPPC11 TRIML1 TRIML2 UFSP2 WWC2 ZFP42

Column: mmc5.xlsx-C2_deleted-19p13_3
Caption: Multimedia component 5
Genes (149): ABCA7 ABHD17A ADAMTSL5 ADAT3 AMH ANKRD24 AP3D1 APBA3 APC2 ARHGAP45 ARID3A ATCAY ATP5F1D ATP8B3 AZU1 BSG BTBD2 C19orf25 C2CD4C CACTIN CBARP CDC34 CELF5 CFD CHAF1A CIMAP1D CIRBP CNN2 CREB3L3 CSNK1G2 DAPK3 DAZAP1 DIRAS1 DOHH DOT1L EBI3 EEF2 EFNA2 ELANE FAM174C FGF22 FSD1 FSTL3 FZR1 GADD45B GAMT GIPC3 GNA11 GNA15 GNG7 GPX4 GRIN3B GZMM HCN2 HDGFL2 HMG20B IZUMO4 JSRP1 KISS1R KLF16 LINGO3 LMNB2 LRG1 LSM7 MADCAM1 MAP2K2 MATK MBD3 MED16 MEX3D MFSD12 MIDN MIER2 MISP MKNK2 MOB3A MPND MRPL54 MYDGF NCLN NDUFS7 NFIC NMRK2 OAZ1 ONECUT3 OR4F17 PALM PCSK4 PEAK3 PIAS4 PIP5K1C PLEKHJ1 PLIN4 PLIN5 PLK5 PLPP2 PLPPR3 POLR2E POLRMT PRSS57 PRTN3 PTBP1 R3HDM4 RAX2 REEP6 REXO1 RNF126 RPS15 S1PR4 SBNO2 SCAMP4 SEMA6B SF3A2 SGTA SH3GL1 SHC2 SHD SIRT6 SLC39A3 SMIM24 SPMAP2 SPPL2B STAP2 STK11 TBXA2R TCF3 TEKTIP1 THOP1 TIMM13 TIPE1 TJP3 TLE2 TLE5 TLE6 TMEM259 TMIGD2 TMPRSS9 TPGS1 UBXN6 UQCR11 WDR18 YJU2 ZBTB7A ZFR2 ZNF554 ZNF555 ZNF556 ZNF57 ZNF77

Column: mmc5.xlsx-C2_deleted-10p11_21
Caption: Multimedia component 5
Genes (88): ABI1 ACBD5 ACBD7 ANKRD26 ANKRD30A APBB1IP ARHGAP12 ARHGAP21 ARL5B ARMC3 BAMBI BMI1 C10orf67 C1QL3 CACNB2 CCDC7 CCNY CDNF COMMD3 COMMD3-BMI1 CREM CUBN CUL2 DCLRE1C DNAJC1 EBLN1 ENKUR EPC1 FAM171A1 FZD8 GAD2 GJD4 GPR158 HACD1 HSPA14 ITGA8 ITGB1 JCAD KIAA1217 KIF5B LYZL1 LYZL2 MAP3K8 MASTL MEIG1 MINDY3 MKX MLLT10 MPP7 MRC1 MSRB2 MTPAP MYO3A NEBL NMT2 NRP1 NSUN6 ODAD2 OLAH OTUD1 PARD3 PDSS1 PIP4K2A PLXDC2 PRTFDC1 PTCHD3 PTER PTF1A RAB18 RPP38 RSU1 SKIDA1 SLC39A12 SPAG6 ST8SIA6 STAM SUV39H2 SVIL THNSL1 TMEM236 TRDMT1 VIM WAC YME1L1 ZEB1 ZNF248 ZNF25 ZNF438

Column: mmc5.xlsx-C2_deleted-12p13_1
Caption: Multimedia component 5
Genes (13): APOLD1 BORCS5 CDKN1B CREBL2 DDX47 DUSP16 EMP1 FAM234B GPR19 GPRC5A GPRC5D GSG1 HEBP1

Column: mmc5.xlsx-C2_deleted-5q13_1
Caption: Multimedia component 5
Genes (147): ACOT12 ADAMTS6 ADGRV1 AGGF1 ANKRA2 ANKRD31 ANKRD34B AP3B1 ARB2A ARHGEF28 ARRDC3 ARSB ARSK ATG10 BDP1 BHMT BHMT2 BTF3 CARTPT CAST CCDC125 CCNB1 CCNH CD180 CDK7 CENPH CENPK CERT1 CETN3 CHD1 CKMT2 CMYA5 COX7C CRHBP CWC27 DHFR DIMT1 DMGDH EDIL3 ELL2 ENC1 ERAP1 ERAP2 ERBIN F2R F2RL1 F2RL2 FAM151B FAM169A FAM81B FCHO2 FOXD1 GCNT4 GFM2 GLRX GPR150 GTF2H2 GTF2H2C GTF2H2C_2 HAPLN1 HEXB HMGCR HOMER1 HTR1A IPO11 IQGAP2 JMY KGD4 KIAA0825 KIF2A LHFPL2 LIX1 LNPEP LRRC70 LYSMD3 MAP1B MARVELD2 MAST4 MBLAC2 MCCC2 MCTP1 MEF2C MRPS27 MSH3 MTX3 NAIP NLN NR2F1 NSA2 OCLN OTP PCSK1 PDE8B PIK3R1 POC5 POLK POLR3G POU5F2 PPWD1 PTCD2 RAD17 RASA1 RASGRF2 RFESD RGMB RGS7BP RHOBTB3 RIOK2 RNF180 RPS23 S100Z SCAMP1 SERF1A SERF1B SERINC5 SGTB SHISAL2B SKIC3 SLC30A5 SLF1 SMN1 SMN2 SPATA9 SPZ1 SREK1 SREK1IP1 SSBP2 SV2C TAF9 TBCA TENT2 THBS4 TMEM161B TMEM167A TMEM171 TMEM174 TNPO1 TRAPPC13 TRIM23 UTP15 VCAN WDR41 XRCC4 ZBED3 ZCCHC9 ZFYVE16 ZNF366

Column: mmc5.xlsx-C2_deleted-14q12
Caption: Multimedia component 5
Genes (198): ABHD4 ACIN1 ADCY4 AJUBA AKAP6 ANG AP1G2 AP4S1 APEX1 ARHGAP5 ARHGEF40 BAZ1A BCL2L2 BCL2L2-PABPN1 BRMS1L C14orf119 C14orf93 CARMIL3 CBLN3 CCNB1IP1 CDH24 CEBPE CFL2 CHD8 CHMP4A CIDEB CLEC14A CMA1 CMTM5 COCH CPNE6 CTSG DAD1 DCAF11 DHRS1 DHRS2 DHRS4 DHRS4L2 DORIP1 DTD2 EAPP EDDM3A EDDM3B EFS EGLN3 EMC9 FAM177A1 FANCM FBXO33 FITM1 FKBP3 FOXA1 FOXG1 FSCB G2E3 GEMIN2 GMPR2 GPR33 GZMB GZMH HAUS4 HEATR5A HECTD1 HNRNPC HOMEZ IL25 INSM2 IPO4 IRF9 JPH4 KHNYN KLHL28 KLHL33 LRFN5 LRP10 LTB4R LTB4R2 MBIP MDP1 METTL17 METTL3 MIA2 MIPOL1 MIS18BP1 MMP14 MRPL52 MYH6 MYH7 NDRG2 NEDD8 NEDD8-MDP1 NFATC4 NFKBIA NGDN NKX2-1 NKX2-8 NOP9 NOVA1 NPAS3 NRL NUBPL NYNRIN OR10G2 OR10G3 OR11G2 OR11H12 OR11H2 OR11H4 OR11H6 OR4E2 OR4K1 OR4K13 OR4K14 OR4K15 OR4K17 OR4K2 OR4K5 OR4L1 OR4M1 OR4N2 OR4N5 OR4Q3 OR5AU1 OR6S1 OSGEP OXA1L PABPN1 PARP2 PAX9 PCK2 PIP4P1 PNN PNP POTEG POTEM PPP1R3E PPP2R3C PRKD1 PRMT5 PRORP PRPF39 PSMA6 PSMB11 PSMB5 PSME1 PSME2 RAB2B RABGGTA RALGAPA1 RBM23 REC8 REM2 RIPK3 RNASE1 RNASE10 RNASE11 RNASE12 RNASE13 RNASE2 RNASE3 RNASE4 RNASE6 RNASE7 RNASE8 RNASE9 RNF31 RPGRIP1 RPL10L SALL2 SCFD1 SDR39U1 SEC23A SLC22A17 SLC25A21 SLC39A2 SLC7A7 SLC7A8 SNX6 SPTSSA SRP54 SSTR1 STRN3 STXBP6 SUPT16H TEP1 TGM1 THTPA TINF2 TM9SF1 TMEM253 TOGARAM1 TOX4 TPPP2 TRAPPC6B TSSK4 TTC5 ZFHX2 ZNF219

Column: mmc5.xlsx-C2_deleted-1p36_11
Caption: Multimedia component 5
Genes (500): AADACL3 AADACL4 ACAP3 ACOT7 ACTL8 ACTRT2 ADGRB2 ADPRS AGMAT AGO1 AGO3 AGO4 AGRN AGTRAP AHDC1 AIRIM AJAP1 AK2 AKR7A2 AKR7A3 AKR7L ALDH4A1 ALPL ANGPTL7 ANKRD65 ARHGEF10L ARHGEF16 ARHGEF19 ARID1A ASAP3 ATAD3A ATAD3B ATAD3C ATP13A2 ATP5IF1 AUNIP AURKAIP1 B3GALT6 BSDC1 C1QA C1QB C1QC C1QTNF12 C1orf122 C1orf159 C1orf174 C1orf216 C1orf94 CA6 CALML6 CAMK2N1 CAMTA1 CAPZB CASP9 CASZ1 CATSPER4 CCDC27 CCDC28B CCNL2 CD164L2 CD52 CDA CDC42 CDCA8 CDK11A CDK11B CELA2A CELA2B CELA3A CELA3B CENPS-CORT CEP104 CEP85 CFAP107 CFAP74 CHD5 CIROZ CLCN6 CLCNKA CLCNKB CLIC4 CLSPN CLSTN1 CNKSR1 CNR2 COL16A1 COL8A2 CORT CPLANE2 CPTP CROCC CRYBG2 CSF3R CSMD2 CTNNBIP1 CTRC DCDC2B DDI2 DDOST DFFA DFFB DHDDS DHRS3 DISP3 DLGAP3 DNAJC11 DNAJC16 DNAJC8 DNALI1 DRAXIN DVL1 E2F2 ECE1 EFHD2 EIF3I EIF4G3 ELOA EMC1 ENO1 EPB41 EPHA10 EPHA2 EPHA8 EPHB2 ERRFI1 ESPN EVA1B EXOSC10 EXTL1 EYA3 FAAP20 FABP3 FAM110D FAM131C FAM167B FAM43B FAM76A FBLIM1 FBXO2 FBXO42 FBXO44 FBXO6 FCN3 FGR FHAD1 FHL3 FNDC10 FNDC5 FUCA1 GABRD GALE GJA4 GJA9 GJB3 GJB4 GJB5 GMEB1 GNB1 GNL2 GPATCH3 GPN2 GPR153 GPR157 GPR3 GRHL3 GRIK3 H6PD HCRTR1 HDAC1 HES2 HES3 HES4 HES5 HMGB4 HMGCL HMGN2 HNRNPCL1 HNRNPR HP1BP3 HPCA HSPB7 HSPG2 HTR1D HTR6 ICMT ID3 IFFO2 IFI6 IFNLR1 IGSF21 IL22RA1 INPP5B INTS11 IQCC ISG15 KAZN KCNAB2 KDF1 KDM1A KHDRBS1 KIAA0319L KIAA2013 KIF17 KIF1B KLHDC7A KLHL17 KLHL21 KPNA6 LAPTM5 LCK LDLRAD2 LDLRAP1 LIN28A LRRC38 LRRC47 LSM10 LUZP1 LYPLA2 LZIC MACO1 MAD2L2 MAN1C1 MANEAL MAP3K6 MAP7D1 MARCKSL1 MASP2 MATN1 MEAF6 MECR MED18 MEGF6 MFAP2 MFN2 MIB2 MICOS10 MICOS10-NBL1 MIIP MMEL1 MMP23B MNMIP1 MORN1 MRPL20 MRPS15 MRTO4 MTF1 MTFR1L MTHFR MTOR MUL1 MXRA8 MYCBP MYOM3 NADK NBL1 NBPF1 NBPF3 NCDN NCMAP NECAP2 NHSL3 NIPAL3 NKAIN1 NMNAT1 NOC2L NOL9 NPHP4 NPPA NPPB NR0B2 NUDC OPRD1 OR4F16 OR4F29 OR4F3 OR4F5 OSCP1 OTUD3 PADI1 PADI2 PADI3 PADI4 PADI6 PAFAH2 PANK4 PAQR7 PARK7 PAX7 PDIK1L PDPN PEF1 PER3 PERM1 PEX10 PEX14 PGD PHACTR4 PHC2 PHF13 PIGV PIK3CD PINK1 PITHD1 PLA2G2A PLA2G2C PLA2G2D PLA2G2E PLA2G2F PLA2G5 PLCH2 PLEKHG5 PLEKHM2 PLEKHN1 PLOD1 PNRC2 POU3F1 PPP1R8 PRAMEF1 PRAMEF10 PRAMEF11 PRAMEF12 PRAMEF13 PRAMEF14 PRAMEF15 PRAMEF17 PRAMEF18 PRAMEF19 PRAMEF2 PRAMEF20 PRAMEF22 PRAMEF4 PRAMEF5 PRAMEF6 PRAMEF7 PRAMEF8 PRAMEF9 PRDM16 PRDM2 PRKCZ PRXL2B PSMB2 PTAFR PTP4A2 PTPRU PUM1 PUSL1 RAB42 RAP1GAP RBBP4 RBP7 RCAN3 RCC1 RCC2 RER1 RERE RHBDL2 RHCE RHD RNF186 RNF19B RNF207 RNF223 RPA2 RPL11 RPL22 RPS6KA1 RRAGC RSPO1 RSRP1 RUNX3 S100PBP SAMD11 SCNN1D SDC3 SDF4 SDHB SELENON SERINC2 SESN2 SF3A3 SFN SFPQ SH2D5 SH3BGRL3 SKI SLC25A33 SLC25A34 SLC2A5 SLC2A7 SLC30A2 SLC35E2B SLC45A1 SLC66A1 SLC9A1 SMIM12 SMPDL3B SNIP1 SNRNP40 SPATA21 SPEN SPOCD1 SPSB1 SRARP SRM SRRM1 SRSF10 SRSF4 SSU72 STK40 STMN1 STPG1 STX12 SYF2 SYNC SYTL1 SZRD1 TAF12 TARDBP TAS1R1 TAS1R2 TAS1R3 TCEA3 TEKT2 TENT5B TFAP2E THAP3 THEMIS2 THRAP3 TINAGL1 TMCO4 TMEM200B TMEM201 TMEM222 TMEM234 TMEM240 TMEM278 TMEM35B TMEM39B TMEM50A TMEM51 TMEM52 TMEM54 TMEM82 TNFRSF14 TNFRSF18 TNFRSF1B TNFRSF25 TNFRSF4 TNFRSF8 TNFRSF9 TP73 TPRG1L TRAPPC3 TRIM62 TRIM63 TRNAU1AP TRNP1 TSLIG1 TSSK3 TTC34 TTLL10 TXLNA UBE2J2 UBE4B UBIAD1 UBR4 UBXN10 UBXN11 UQCRHL USP48 UTP11 UTS2 VAMP3 VPS13D VWA1 VWA5B1 WASF2 WDTC1 WNT4 WRAP73 XKR8 YARS1 YRDC YTHDF2 ZBTB17 ZBTB40 ZBTB48 ZBTB8A ZBTB8B ZC3H12A ZCCHC17 ZDHHC18 ZMYM1 ZMYM4 ZMYM6 ZNF362 ZNF436 ZNF593 ZNF683 ZSCAN20

Column: mmc5.xlsx-C2_deleted-4q31_23
Caption: Multimedia component 5
Genes (195): AADAT ABCE1 ABHD18 ADAD1 AFG2A ALPK1 ANAPC10 ANK2 ANKRD50 ANXA10 ANXA5 AP1AR ARFIP1 ARHGAP10 ARLN ARSJ ASIC5 BBS12 BBS7 BLTP1 C4orf33 C4orf46 C4orf51 CAMK2D CASP6 CBR4 CCNA2 CFI CLCN3 CLGN COL25A1 CPE CTSO CYP2U1 DCHS2 DCLK2 DDX60 DDX60L EDNRA EGF ELF2 ELMOD2 ELOVL6 ENPEP ETFDH ETNPPL EXOSC9 FABP2 FAM241A FAT4 FBXW7 FGA FGB FGF2 FGG FHDC1 FHIP1A FNIP2 FREM3 FSTL5 GAB1 GALNTL6 GAR1 GASK1B GATB GK3 GLRB GRIA2 GUCY1A1 GUCY1B1 GYPA GYPB GYPE HADH HHIP HPF1 HSPA4L IL15 IL2 IL21 INPP4B INTU JADE1 KLHL2 LARP1B LARP7 LEF1 LRAT LRBA LRIT3 LSM6 MAB21L2 MAD2L1 MAML3 MAP9 MCUB METTL14 MFAP3L MFSD8 MGARP MGST2 MMAA MND1 MSMO1 MYOZ2 NAA15 NAF1 NDNF NDST3 NDST4 NDUFC1 NEK1 NEUROG2 NOAZFP NOCT NPY1R NPY2R NPY5R NR3C2 NUDT6 OSTC OTUD4 PABPC4L PALLD PAPSS1 PCDH10 PCDH18 PDE5A PDGFC PGRMC2 PITX2 PLA2G12A PLK4 PLRG1 POU4F2 PPID PRDM5 PRMT9 PRSS12 PRSS48 QRFPR RAB33B RAPGEF2 RBM46 RNF150 RNF175 RPL34 RPS3A RRH RXFP1 SCLT1 SCOC SEC24B SEC24D SETD7 SFRP2 SGMS2 SH3D19 SH3RF1 SLC10A7 SLC25A31 SLC7A11 SMAD1 SMARCA5 SMIM43 SPMIP2 SPOCK3 SPRY1 SYNPO2 TBC1D9 TDO2 TIFA TIGD4 TKTL2 TLL1 TLR2 TMA16 TMEM131L TMEM144 TMEM154 TMEM184C TMEM192 TNIP3 TRAM1L1 TRIM2 TRIM60 TRIM61 TRPC3 TTC29 UCP1 UGT8 USP38 USP53 ZGRF1 ZNF827

Column: mmc5.xlsx-C2_deleted-10q21_2
Caption: Multimedia component 5
Genes (167): A1CF ADAMTS14 ADO AGAP4 AGAP5 AGAP6 AGAP9 AIFM2 ALOX5 ANAPC16 ANK3 ANTXRL ANXA7 ANXA8 ANXA8L1 ARHGAP22 ARID5B ASAH2 ASAH2B ASCC1 ATOH7 BICC1 BMS1 C10orf105 C10orf53 C10orf71 CABCOCO1 CAMK2G CCAR1 CCDC6 CDH23 CDK1 CFAP70 CHAT CHCHD1 CHST3 CISD1 COL13A1 CSGALNACT2 CSTF2T CTNNA3 CXCL12 DDIT4 DDX21 DDX50 DEPP1 DKK1 DNA2 DNAJB12 DNAJC12 DNAJC9 DRGX ECD EGR2 EIF4EBP2 ERCC6 FAM13C FAM149B1 FAM170B FAM241B FAM25C FAM25G FRMPD2 FXYD4 GDF10 GDF2 GPRIN2 HERC4 HK1 HKDC1 HNRNPF HNRNPH3 IPMK JMJD1C KIFBP LRRC18 LRRC20 LRRTM3 MACROH2A2 MAPK8 MBL2 MCU MICU1 MRPS16 MSMB MSS51 MYOZ1 MYPN NCOA4 NDST2 NEUROG3 NODAL NPFFR1 NRBF2 NUDT13 OGDHL OIT3 OR13A1 P4HA1 PALD1 PARG PBLD PCBD1 PCDH15 PGBD3 PHYHIPL PLA2G12B POFUT4 PPA1 PPP3CB PRF1 PRKG1 PSAP PTPN20 RASGEF1A RASSF4 RBP3 REEP3 RET RHOBTB1 RTKN2 RUFY2 SAR1A SEC24C SGMS1 SGPL1 SIRT1 SLC16A9 SLC18A3 SLC25A16 SLC29A3 SPOCK2 SRGN STOX1 SUPV3L1 SYNPO2L SYT15 TACR2 TBATA TET1 TFAM TIMM23 TMEM26 TMEM273 TMEM72 TSPAN15 TYSND1 UBE2D1 UNC5B USP54 VPS26A VSIR VSTM4 WASHC2A WASHC2C WDFY4 ZFAND4 ZNF22 ZNF239 ZNF32 ZNF33B ZNF365 ZNF485 ZNF487 ZNF488 ZSWIM8 ZWINT

Column: mmc5.xlsx-C2_deleted-12q24_33
Caption: Multimedia component 5
Genes (32): ADGRD1 ANKLE2 CHFR DDX51 EP400 FBRSL1 FZD10 GALNT9 GLT1D1 GOLGA3 MMP17 NOC4L P2RX2 PGAM5 PIWIL1 POLE PUS1 PXMP2 RAN RIMBP2 SFSWAP SLC15A4 STX2 TMEM132C TMEM132D ULK1 ZNF10 ZNF140 ZNF26 ZNF268 ZNF605 ZNF84

Column: mmc5.xlsx-C2_deleted-22q11_21
Caption: Multimedia component 5
Genes (87): ADA2 AIFM3 ARVCF ATP6V1E1 BCL2L13 BCR BID C22orf39 CCDC116 CCT8L2 CDC45 CECR2 CLDN5 CLTCL1 COMT CRKL DCAF5 DGCR2 DGCR6 DGCR6L DGCR8 DRICH1 ESS2 GAB4 GGTLC2 GNAZ GNB1L GP1BB GSC2 HDHD5 HIC2 HIRA IGLL1 IGLL5 IL17RA KLHL22 LZTR1 MAPK1 MED15 MICAL3 MRPL40 OR11H1 P2RX6 PEX26 PI4KA POTEH PPIL2 PPM1F PRAME PRODH RAB36 RANBP1 RIMBP3 RIMBP3B RIMBP3C RSPH14 RTL10 RTN4R SCARF2 SDF2L1 SERPIND1 SLC25A1 SLC25A18 SLC7A4 SNAP29 TANGO2 TBX1 THAP7 TMEM121B TMEM191B TMEM191C TOP3B TRMT2A TSSK2 TUBA8 TXNRD2 UBE2L3 UFD1 USP18 VPREB1 XKR3 YDJC YPEL1 ZDHHC8 ZNF280A ZNF280B ZNF74

Column: mmc5.xlsx-C2_deleted-8p21_2
Caption: Multimedia component 5
Genes (74): ADAM28 ADAM7 ADAMDEC1 ADRA1A BIN3 BNIP3L C8orf58 CCAR2 CCDC25 CDCA2 CHMP7 CHRNA2 CLU DCTN6 DOCK5 DPYSL2 DUSP4 EBF2 EGR3 ELP3 ENTPD4 EPHX2 ESCO2 EXTL3 FBXO16 FZD3 GNRH1 GSR GTF2E2 HMBOX1 INTS9 KCTD9 KIF13B LEPROTL1 LOXL2 MBOAT4 NEFL NEFM NKX2-6 NKX3-1 NUGGC PBK PDLIM2 PEBP4 PHYHIP PIWIL2 PNMA2 PNOC POLR3D PPP2CB PPP2R2A PPP3CC PTK2B PURG R3HCC1 RBPMS RHOBTB2 SARAF SCARA3 SCARA5 SLC25A37 SLC39A14 SORBS3 STC1 STMN4 TEX15 TNFRSF10A TNFRSF10B TNFRSF10C TNFRSF10D TRIM35 UBXN8 WRN ZNF395

Column: mmc5.xlsx-C2_deleted-15q21_3
Caption: Multimedia component 5
Genes (20): ADAM10 ANXA2 AQP9 BNIP2 C2CD4A C2CD4B CCNB2 FAM81A FOXB1 GCNT3 GTF2A2 ICE2 LDHAL6B LIPC MINDY2 MYO1E RNF111 RORA SLTM VPS13C

Column: mmc5.xlsx-C2_deleted-1q32_1
Caption: Multimedia component 5
Genes (428): ABCB10 ACBD3 ACBD6 ACTA1 ACTN2 ADIPOR1 ADORA1 ADSS2 AGT AHCTF1 AIDA AKT3 ANGEL2 APOBEC4 ARF1 ARID4B ARL8A ARPC5 ARV1 ASPM ATF3 ATP2B4 ATP6V1G3 AVPR1B B3GALNT2 B3GALT2 BATF3 BPNT1 BRINP3 BROX BTG2 C1orf115 C1orf116 C1orf198 C1orf21 C1orf35 C1orf53 C1orf74 C4BPA C4BPB CACNA1E CACNA1S CAMK1G CAMSAP2 CAPN2 CAPN8 CAPN9 CATSPERE CCDC185 CCSAP CD34 CD46 CD55 CDC42BPA CDC73 CDK18 CENPF CEP170 CEP350 CFH CFHR1 CFHR2 CFHR3 CFHR4 CFHR5 CHI3L1 CHIT1 CHML CHRM3 CNIH3 CNIH4 CNST CNTN2 COA6 COG2 COLGALT2 COQ8A COX20 CR1 CR1L CR2 CRB1 CSRP1 CTSE CYB5R1 DDX59 DEGS1 DENND1B DESI2 DHX9 DISC1 DISP1 DNAH14 DRC8 DSTYK DTL DUSP10 DYRK3 EDARADD EDEM3 EGLN1 EIF2D ELF3 ELK4 ENAH EPHX1 EPRS1 ERO1B ESRRG ETNK2 EXO1 EXOC8 F13B FAM177B FAM89A FBXO28 FCAMR FCMR FH FLVCR1 FMN2 FMOD FSAF1 G0S2 GALNT2 GARIN4 GCSAML GGPS1 GJC2 GLRX2 GLUL GNG4 GNPAT GOLT1A GPATCH2 GPR137B GPR25 GPR37L1 GREM2 GUK1 H2AC25 H2BC26 H3-3A H3-4 HEATR1 HHAT HHIPL2 HLX HMCN1 HNRNPU HSD11B1 IARS2 IBA57 IER5 IGFN1 IKBKE IL10 IL19 IL20 IL24 INAVA INTS7 IPO9 IRF2BP2 IRF6 ITPKB IVNS1ABP JMJD4 KCNH1 KCNK1 KCNK2 KCNT2 KCTD3 KDM5B KIAA1614 KIF14 KIF21B KIF26B KISS1 KLHDC8A KLHL12 KMO LAD1 LAMB3 LAMC1 LAMC2 LAX1 LBR LEFTY1 LEFTY2 LEMD1 LGALS8 LGR6 LHX4 LHX9 LIN9 LMOD1 LPGAT1 LRRN2 LYPLAL1 LYST MAP10 MAP1LC3C MAPKAPK2 MARK1 MDM4 MIA3 MIXL1 MR1 MRPL55 MTR MYBPH MYOG NAV1 NCF2 NEK2 NEK7 NENF NFASC NIBAN1 NID1 NLRP3 NMNAT2 NPL NR5A2 NSL1 NTPCR NUAK2 NUCKS1 NUP133 NVL OBSCN ODR4 OPN3 OPTC OR11L1 OR13G1 OR14A16 OR14C36 OR14I1 OR1C1 OR2AK2 OR2B11 OR2C3 OR2G2 OR2G3 OR2G6 OR2L13 OR2L2 OR2L3 OR2L8 OR2M2 OR2M3 OR2M4 OR2M5 OR2M7 OR2T1 OR2T10 OR2T11 OR2T12 OR2T2 OR2T27 OR2T29 OR2T3 OR2T33 OR2T34 OR2T35 OR2T4 OR2T5 OR2T6 OR2T8 OR2W3 OR6F1 PACC1 PARP1 PCNX2 PDC PFKFB2 PGBD2 PGBD5 PHLDA3 PIGR PIK3C2B PKP1 PLA2G4A PLD5 PLEKHA6 PLXNA2 PM20D1 PPFIA4 PPP1R12B PPP1R15B PPP2R5A PRELP PRG4 PROX1 PRSS38 PSEN2 PTGS2 PTPN14 PTPN7 PTPRC PYCR2 QSOX1 RAB29 RAB3GAP2 RAB4A RABIF RASSF5 RBBP5 RBM34 RCOR3 RD3 REN RGL1 RGS1 RGS13 RGS16 RGS18 RGS2 RGS21 RGS7 RGS8 RGSL1 RHEX RHOU RNASEL RNF187 RNF2 RNPEP RO60 RPS6KC1 RRP15 RUMY1 RYR2 SCCPDH SDCCAG8 SDE2 SERTAD4 SH3BP5L SHCBP1L SHISA4 SIPA1L2 SLC26A9 SLC30A1 SLC30A10 SLC35F3 SLC41A1 SLC45A3 SLC60A1 SMG7 SMYD2 SMYD3 SNAP47 SNRPE SOX13 SPATA17 SPATA45 SPMIP3 SPRTN SRGAP2 SRP9 STUM STX6 SUSD4 SWT1 SYT14 SYT2 TAF1A TAF5L TARBP1 TATDN3 TBCE TEDDM1 TFB2M TGFB2 TIMM17A TLR5 TMCC2 TMEM183A TMEM63A TMEM81 TMEM9 TNNI1 TNNT2 TOMM20 TOR1AIP1 TOR1AIP2 TP53BP2 TPR TRAF3IP3 TRAF5 TRIM11 TRIM17 TRIM58 TRIM67 TRMT1L TSEN15 TSNAX TTC13 UBE2T UCHL5 URB2 USH2A UTP25 VASH2 VN1R5 WDR26 WDR64 WNT3A WNT9A XPR1 YOD1 ZBED6 ZBTB18 ZBTB41 ZC3H11A ZNF124 ZNF281 ZNF496 ZNF648 ZNF669 ZNF670 ZNF672 ZNF678 ZNF692 ZNF695 ZP4

Column: mmc5.xlsx-C2_deleted-18q23
Caption: Multimedia component 5
Genes (101): ACAA2 ADNP2 ALPK2 ATP8B1 ATP9B BCL2 BOD1L2 C18orf54 C18orf63 CBLN2 CCBE1 CCDC102B CCDC68 CD226 CDH19 CDH20 CDH7 CFAP53 CNDP1 CNDP2 CPLX4 CTDP1 CXXC1 CYB5A DCC DIPK1C DOK6 DSEL DYNAP ELAC1 FBXO15 FECH GALR1 GRP HMSD HSBP1L1 KCNG2 KDSR LIPG LMAN1 MALT1 MAPK4 MBD1 MBD2 MBP MC4R ME2 MEX3C MRO MYO5B NARS1 NEDD4L NETO1 NFATC1 ONECUT2 PARD6G PHLPP1 PIGN PMAIP1 POLI PTGR3 RAB27B RAX RBFA RELCH RNF152 RPL17 RTTN SALL3 SEC11C SERPINB10 SERPINB11 SERPINB12 SERPINB13 SERPINB2 SERPINB3 SERPINB4 SERPINB5 SERPINB7 SERPINB8 SKA1 SLC66A2 SMAD4 SMIM21 SOCS6 ST8SIA3 STARD6 TCF4 TIMM21 TMX3 TNFRSF11A TSHZ1 TXNL1 TXNL4A VPS4B WDR7 ZCCHC2 ZNF236 ZNF407 ZNF516 ZNF532

Column: mmc5.xlsx-C2_deleted-14q32_31
Caption: Multimedia component 5
Genes (147): ADSS1 AHNAK2 AK7 AKT1 AMN ANKRD9 ASB2 ASPG ATG2B ATP5MJ ATXN3 BAG5 BCL11B BDKRB1 BDKRB2 BEGAIN BRF1 BTBD6 BTBD7 C14orf132 C14orf180 CALM1 CATSPERB CCDC197 CCDC85C CCDC88C CCNK CDC42BPB CDCA4 CEP170B CHGA CINP CKB CLBA1 CLMN COA8 COX8C CPSF2 CRIP1 CRIP2 CYP46A1 DDX24 DEGS2 DGLUCY DICER1 DIO3 DLK1 DYNC1H1 EFCAB11 EIF5 EML1 EML5 EVL EXOC3L4 FAM181A FBLN5 FLRT2 FOXN3 GALC GLRX5 GOLGA5 GON7 GPR132 GPR65 GPR68 GSC GSKIP HHIPL1 HSP90AA1 IFI27 IFI27L1 IFI27L2 INF2 ITPK1 JAG2 KCNK10 KCNK13 KIF26A KLC1 LGMN LYSET MARK3 MOAP1 MOK MTA1 NDUFB1 NRDE2 NUDT14 OTUB2 PACS2 PAPOLA PLD4 PPP1R13B PPP2R5C PPP4R3A PPP4R4 PRIMA1 PSMC1 PTPN21 RCOR1 RIN3 RPS6KA5 RTL1 SERPINA1 SERPINA10 SERPINA11 SERPINA12 SERPINA3 SERPINA4 SERPINA5 SERPINA6 SERPINA9 SETD3 SIVA1 SLC24A4 SLC25A29 SLC25A47 SPATA7 SYNE3 TC2N TCL1A TCL1B TDP1 TDRD9 TECPR2 TEDC1 TEX22 TMEM121 TMEM179 TNFAIP2 TRAF3 TRIP11 TRMT61A TTC7B TTC8 UBR7 UNC79 VRK1 WARS1 WDR20 WDR25 XRCC3 YY1 ZBTB42 ZC3H14 ZFYVE21 ZNF839

Column: mmc5.xlsx-C2_deleted-7q36_3
Caption: Multimedia component 5
Genes (24): ACTR3B CNPY1 DNAJB6 DPP6 DYNC2I1 EN2 ESYT2 GALNT11 GALNTL5 HTR5A INSIG1 KMT2C LMBR1 MNX1 NCAPG2 NOM1 PAXIP1 PTPRN2 RBM33 RNF32 SHH UBE3C VIPR2 XRCC2

Column: mmc5.xlsx-C2_deleted-5q22_2
Caption: Multimedia component 5
Genes (831): ABLIM3 ACOT12 ACSL6 ACTBL2 ADAM19 ADAMTS12 ADAMTS16 ADAMTS19 ADAMTS2 ADAMTS6 ADCY2 ADGRV1 ADRA1B ADRB2 AFAP1L1 AFF4 AGGF1 AGXT2 AHRR ALDH7A1 AMACR ANKH ANKHD1 ANKHD1-EIF4EBP3 ANKRA2 ANKRD31 ANKRD33B ANKRD34B ANKRD55 ANXA2R ANXA6 AP3B1 AP3S1 APBB3 APC ARAP3 ARB2A ARHGAP26 ARHGEF28 ARHGEF37 ARL10 ARL15 ARRDC3 ARSB ARSI ARSK ATG10 ATG12 ATOX1 ATP10B ATP6V0E1 ATPSCKMT B4GALT7 BASP1 BDP1 BHMT BHMT2 BNIP1 BOD1 BRD8 BRD9 BRIX1 BTF3 BTNL3 BTNL8 BTNL9 C1QTNF2 C1QTNF3 C5orf15 C5orf22 C5orf24 C5orf34 C5orf46 C5orf47 C5orf52 C5orf58 C5orf63 C6 C7 C9 CAMK2A CAMK4 CAMLG CANX CAPSL CARD6 CARTPT CAST CATSPER3 CBY3 CCDC112 CCDC125 CCDC127 CCDC152 CCDC69 CCL28 CCNB1 CCNG1 CCNH CCNI2 CCNJL CCNO CCT5 CD14 CD180 CD74 CDC20B CDC23 CDC25C CDC42SE2 CDH10 CDH12 CDH18 CDH6 CDH9 CDHR2 CDK7 CDKL3 CDO1 CDX1 CENPH CENPK CEP120 CEP72 CERT1 CETN3 CFAP90 CHD1 CHSY3 CKMT2 CLINT1 CLK4 CLPTM1L CLTB CMBL CMYA5 CNOT6 CNOT8 COL23A1 COMMD10 COX7C CPEB4 CPLANE1 CPLX2 CREBRF CRHBP CSF1R CSF2 CSNK1A1 CSNK1G3 CTNNA1 CTNND2 CTXN3 CWC27 CXCL14 CXXC5 CYFIP2 CYSTM1 DAB2 DAP DBN1 DCANP1 DCP2 DCTN4 DDX4 DDX41 DDX46 DELE1 DEPDC1B DHFR DHX29 DIAPH1 DIMT1 DMGDH DMXL1 DNAH5 DNAJC18 DNAJC21 DND1 DOCK2 DOK3 DPYSL3 DRD1 DROSHA DTWD2 DUSP1 EBF1 ECSCR EDIL3 EFCAB9 EFNA5 EGFLAM EGR1 EIF4E1B EIF4EBP3 ELL2 ELOVL7 EMB ENC1 EPB41L4A ERAP1 ERAP2 ERBIN ERCC8 ERGIC1 ESM1 ETF1 EXOC3 F12 F2R F2RL1 F2RL2 FABP6 FAF2 FAM114A2 FAM13B FAM151B FAM153A FAM169A FAM170A FAM174A FAM193B FAM53C FAM81B FASTKD3 FAT2 FAXDC2 FBLL1 FBN2 FBXL17 FBXL7 FBXO38 FBXO4 FBXW11 FCHO2 FCHSD1 FEM1C FER FGF1 FGF10 FGF18 FGFR4 FLT4 FNDC9 FNIP1 FOXD1 FOXI1 FST FSTL4 FTMT FYB1 G3BP1 GABRA1 GABRA6 GABRB2 GABRG2 GABRP GALNT10 GAPT GARIN3 GCNT4 GDF9 GDNF GEMIN5 GFM2 GFPT2 GFRA3 GHR GIN1 GLRA1 GLRX GM2A GMCL2 GNPDA1 GOLPH3 GPBP1 GPR150 GPR151 GPRIN1 GPX3 GPX8 GRAMD2B GRIA1 GRK6 GRM6 GRPEL2 GRXCR2 GTF2H2 GTF2H2C GTF2H2C_2 GZMA GZMK HAND1 HAPLN1 HARS1 HARS2 HAVCR1 HAVCR2 HBEGF HCN1 HDAC3 HEXB HIGD2A HINT1 HK3 HMGCR HMGCS1 HMGXB3 HMHB1 HMMR HNRNPA0 HNRNPAB HNRNPH1 HOMER1 HRH2 HSD17B4 HSPA4 HSPA9 HSPB3 HTR1A HTR4 ICE1 IGIP IK IL12B IL13 IL17B IL3 IL31RA IL4 IL5 IL6ST IL7R IL9 INSYN2B IPO11 IQGAP2 IRF1 IRGM IRX1 IRX2 IRX4 ISL1 ISOC1 ITGA1 ITGA2 ITK JADE2 JAKMIP2 JMY KCNIP1 KCNMB1 KCNN2 KCTD16 KDM3B KGD4 KIAA0825 KIAA1191 KIF20A KIF2A KIF3A KIF4B KLHL3 LARP1 LARS1 LCP2 LEAP2 LECT2 LHFPL2 LIFR LIX1 LMAN2 LMBRD2 LMNB1 LNPEP LOX LPCAT1 LRRC14B LRRC70 LRRTM2 LSM11 LTC4S LVRN LYRM7 LYSMD3 MACIR MACROH2A1 MAML1 MAN2A1 MAP1B MAP3K1 MAPK9 MARVELD2 MAST4 MAT2B MATR3 MBLAC2 MCC MCCC2 MCIDAS MCTP1 MED10 MED7 MEF2C MEGF10 MFAP3 MGAT1 MGAT4B MIER3 MOCS2 MRNIP MROH2B MRPL22 MRPL36 MRPS27 MRPS30 MSH3 MSX2 MTMR12 MTREX MTRR MTX3 MXD3 MYO10 MYOT MYOZ3 MZB1 N4BP3 NADK2 NAIP NDFIP1 NDST1 NDUFA2 NDUFAF2 NDUFS4 NDUFS6 NEURL1B NEUROG1 NHP2 NIM1K NIPAL4 NIPBL NKD2 NKX2-5 NLN NME5 NMUR2 NNT NOP16 NPM1 NPR3 NR2F1 NR3C1 NREP NRG2 NSA2 NSD1 NSG2 NSUN2 NUDCD2 NUDT12 NUP155 OCLN OR2V2 OR2Y1 OR4F16 OR4F29 OR4F3 OSMR OTP OTULIN OTULINL OXCT1 P4HA2 PAIP1 PAIP2 PAM PANK3 PARP8 PCBD2 PCDH1 PCDH12 PCDHA1 PCDHA10 PCDHA11 PCDHA12 PCDHA13 PCDHA2 PCDHA3 PCDHA4 PCDHA5 PCDHA6 PCDHA7 PCDHA8 PCDHA9 PCDHAC1 PCDHAC2 PCDHB1 PCDHB10 PCDHB11 PCDHB12 PCDHB13 PCDHB14 PCDHB15 PCDHB16 PCDHB2 PCDHB3 PCDHB4 PCDHB5 PCDHB6 PCDHB7 PCDHB8 PCDHB9 PCDHGA1 PCDHGA10 PCDHGA11 PCDHGA12 PCDHGA2 PCDHGA3 PCDHGA4 PCDHGA5 PCDHGA6 PCDHGA7 PCDHGA8 PCDHGA9 PCDHGB1 PCDHGB2 PCDHGB3 PCDHGB4 PCDHGB5 PCDHGB6 PCDHGB7 PCDHGC3 PCDHGC4 PCDHGC5 PCSK1 PCYOX1L PDCD6 PDE4D PDE6A PDE8B PDGFRB PDLIM4 PDLIM7 PDZD2 PELO PFDN1 PFN3 PGGT1B PHAX PHYKPL PIK3R1 PITX1 PJA2 PKD2L2 PLAC8L1 PLCXD3 PLEKHG4B PLK2 PLPP1 POC5 POLK POLR3G POU4F3 POU5F2 PPARGC1B PPIC PPIP5K2 PPP1R2B PPP2CA PPP2R2B PPWD1 PRDM6 PRDM9 PRELID1 PRELID2 PRKAA1 PRLR PROB1 PROP1 PRR16 PRR7 PRRC1 PSD2 PTCD2 PTGER4 PTTG1 PURA PWWP2A RAB24 RAB3C RACK1 RAD1 RAD17 RAD50 RAI14 RANBP17 RANBP3L RAPGEF6 RARS1 RASA1 RASGEF1C RASGRF2 RBM22 RBM27 REEP2 REEP5 RELL2 RETREG1 RFESD RGMB RGS14 RGS7BP RHOBTB3 RICTOR RIMOC1 RIOK2 RMND5B RNF130 RNF14 RNF145 RNF180 RNF44 ROPN1L RPL26L1 RPL37 RPS14 RPS23 RUFY1 RXFP3 S100Z SAP30L SAR1B SCAMP1 SCGB3A1 SCGB3A2 SDHA SEC24A SELENOP SEMA5A SEMA6A SERF1A SERF1B SERINC5 SETD9 SFXN1 SGCD SGTB SH3PXD2B SH3RF2 SH3TC2 SHISAL2B SHROOM1 SIL1 SIMC1 SKIC3 SKP1 SKP2 SLC12A2 SLC12A7 SLC1A3 SLC22A4 SLC22A5 SLC23A1 SLC25A2 SLC25A46 SLC25A48 SLC26A2 SLC27A6 SLC30A5 SLC34A1 SLC35A4 SLC36A1 SLC36A2 SLC36A3 SLC38A9 SLC45A2 SLC4A9 SLC6A18 SLC6A19 SLC6A3 SLC6A7 SLC9A3 SLCO4C1 SLCO6A1 SLF1 SLIT3 SLU7 SMAD5 SMIM15 SMIM3 SMN1 SMN2 SNCAIP SNCB SNX18 SNX2 SNX24 SOWAHA SOX30 SPARC SPATA24 SPATA9 SPDL1 SPEF2 SPINK1 SPINK13 SPINK14 SPINK5 SPINK6 SPINK7 SPINK9 SPMIP10 SPOCK1 SPRY4 SPZ1 SQSTM1 SRA1 SRD5A1 SREK1 SREK1IP1 SRFBP1 SRP19 SSBP2 ST8SIA4 STARD4 STC2 STING1 STK10 STK32A SUB1 SV2C SYNPO TAF7 TAF9 TARS1 TAS2R1 TBC1D9B TBCA TCERG1 TCF7 TCOF1 TENM2 TENT2 TENT4A TERT TGFBI THBS4 THG1L THOC3 TICAM2 TIFAB TIGD6 TIMD4 TLX3 TMCO6 TMED7 TMED7-TICAM2 TMED9 TMEM161B TMEM167A TMEM171 TMEM174 TMEM232 TMEM267 TNFAIP8 TNIP1 TNPO1 TPPP TRAPPC13 TRIM23 TRIM36 TRIM41 TRIM52 TRIM7 TRIO TRIP13 TRPC7 TSLP TSPAN17 TSSK1B TTC1 TTC23L TTC33 TXNDC15 UBE2B UBE2D2 UBE2QL1 UBLCP1 UBTD2 UGT3A1 UGT3A2 UIMC1 UNC5A UQCRQ UTP15 VCAN VDAC1 WDR36 WDR41 WDR55 WDR70 WNT8A WWC1 XRCC4 XTBD1 YIPF5 YTHDC2 ZBED3 ZBED8 ZBTB35 ZCCHC10 ZCCHC9 ZDHHC11 ZFP2 ZFP62 ZFR ZFYVE16 ZMAT2 ZNF300 ZNF346 ZNF354A ZNF354B ZNF354C ZNF366 ZNF454 ZNF474 ZNF608 ZNF622 ZNF879 ZSWIM6
